Paper: PMC10861701
Gene lists read by software from the paper's tables and supplementary files (Rummagene). Names were converted to human gene symbols, whatever the organism studied; row order is not kept.

Column: 414_2023_3097_MOESM2_ESM.xlsx-autosomal_markers-located_near_to_gene
Genes (63): AIF1 IGFBP5 FOSL2 YPEL4 CYBC1 ARHGAP23 TREM2 PAX2 DEDD2 RTN3 ASIC4 SAFB2 UPP1 SLC34A2 PWWP2B KLHL27 ABTB3 GXYLT1 VAMP8 KCTD11 ACVR1 COL23A1 SCARF2 HOXA2 WIPI1 CTBP1 PIP5K1A TBX2 MANEAL BCL2L13 GALNT3 FNDC1 FOXO3 AGTRAP C16orf54 IL10RB TMEM132C GRB10 CD63 GFI1 ZDHHC1 AHDC1 TCP11 DGKH FAM43A TTC12 HIVEP3 QSER1 HOXD9 LY9 KLC1 ESPN ARAP1 EPS8L1 MAFG DMRTA2 B4GALT5 PLEC GRB7 PIDD1 PER1 IL1R1 TPI1
